Gene lists read by software from the paper's tables and supplementary files (Rummagene). Names were converted to human gene symbols, whatever the organism studied; row order is not kept.

Genes (7): HOXA7, GJB2, CDX2, EVX1, HOXD10, PROM1, LMF1
Column: v1.xml-Table_3-Gene

Paper: PMC3880603
